Paper: PMC3981673
Gene lists read by software from the paper's tables and supplementary files (Rummagene). Names were converted to human gene symbols, whatever the organism studied; row order is not kept.

Column: pone.0089366.pdf-2-Symbol
Genes (44): GLUL TUBB1 CANX LCN2 RACK1 POTEF ARPC3 TUBB2A G6PD ZNF185 MYH11 CRYAB PNP HSPA1A RPS15A EEF1G WDR1 HBD TUBB3 H2AZ2 ARPC4 RPS18 POTEE VCP ACTR3 IQGAP1 CBR1 TRIM29 DES MMP9 TUBB HSP90AA1 TUBA3E VIM MPO NAMPT LGALS3 EIF4A1 MYH10 RAC2 MB MYH14 FLNA MYH9

Column: pone.0089366.pdf-3-Symbol
Genes (8): HSP90AB1 UBA1 HBB ACTN1 TKT KRT73 PKLR MYL12A
